Paper: PMC9811278
Source: Rummagene, which extracts columns of genes from supplementary tables. Genes are given as human symbols even where the study used another organism, and not in the table's order.

Column: S0033291722002896sup001.doc-18-Gene_SNP_s
Caption: click here to view supplementary material
Genes (19): AKT1, BDNF, CACNA1C, CNNM2, CSMD1, DGKH, DISC1, GRIN2B, HLA-C, IL1RN, MOG, NRG1, NRGN, PLXNB3, PPP1R1B, SLC1A2, TCF4, VRK2, ZNF804A
